Paper: PMC10645393 (part 1 of 2)
Gene lists read by software from the paper's tables and supplementary files (Rummagene). Names were converted to human gene symbols, whatever the organism studied; row order is not kept.

Column: jci-133-169200-s102.xlsx-Table_S4_ARV7_Interactome_Raw-Supplementary_Table_S4_Raw_proteomics_data
Caption: Supplemental tables 1-21
Genes (386): MCM7 YLPM1 KMT2D PABPN1 DDX21 LIG3 ZC3H14 DSG2 POLR2B NUMA1 RPS8 AKAP8 SF3B6 SAFB SUPT5H H1-10 MTA2 MEPCE ZC3H11A PHF10 ZNF217 PRPF40A HSPA8 REPIN1 MYBBP1A HCFC1 SMARCC2 EFTUD2 DDX23 TNRC18 RBM10 KHDRBS1 SNRPF RBM39 SMARCA2 TP53BP1 KPNB1 SF3A3 THOC5 TRA2B MDC1 RPL10 SNRPA RPS9 RBMXL1 CCAR1 ADNP SURF6 HNRNPH3 HNRNPD GPATCH4 PRMT1 SNRNP200 MDN1 PSME3 MBD2 NUCLEOLIN RPL13A ZNF638 CDC5L NOP58 DKC1 IK PHC3 ERH AKAP17A RBM15 RPL7 CDKN2AIP RPS3 SART1 U2AF2 SUPT4H1 SRSF7 AR RAN GAPDH RALY H1-5 WDR5 TCP1 BAZ2A NAT10 CHD4 RPL7A PRDX1 CACYBP PRPF6 ZNF326 MYH14 SMARCA4 ACTN4 FXR1 RPL6 THOC1 DDX5 CDK13 BCAS2 SNRPD2 SLTM SFPQ ZBTB10 PAICS FLNB SON SMARCA5 ZKSCAN1 RNF40 SRSF10 CBX3 RPS11 SF3B3 SLC25A22 SRSF1 MATR3 MYO1D HNRNPH1 GTF3C5 TCOF1 SF3B1 RPS27L TOX4 HNRNPC DDX54 RPL11 ZNF24 RBBP7 BRD8 RTRAF ZNF687 ADAR GATAD2B MYO1C PARP1 HNRNPAB MED17 RBM14 AHCTF1 SMARCD1 RPL21 HNRNPM ZFR C1orf35 RUVBL1 SF1 DSP BCLAF1 SMC1A RBMX FBL PGAM5 RTCB NONO SMARCE1 RPL14 SNRNP70 EWSR1 PLEC RBM17 HSPB1 VDAC2 RNF20 MED4 NFIX PPP1CA DDX24 NOM1 RUVBL2 VGF RBBP6 ANXA7 SRSF9 SMCHD1 TUFM PPIL4 AQR TLK2 SMARCC1 MKI67 PRKDC TRRAP RCOR3 XRCC5 GTF3C2 HP1BP3 PRDX2 GTF2IRD2B RFX1 RPL13 THOC2 PSPC1 TAF15 LUC7L3 EEF1D SAFB2 SNRPD1 RPL19 RPS6 PHF2 HNRNPL PAF1 HNRNPA2B1 PRPF8 RNF2 MEF2D ACIN1 TLE3 NUP107 ZC3H13 SRRM2 ILF2 UBN2 GTF3C1 RPL28 WAPL RPL4 CAPZA1 CPSF1 XRCC6 EPM2AIP1 HSP90AB1 TARDBP RPS23 SRSF3 TRIM28 KMT2A DDX1 RSL1D1 ATP5F1C HNRNPU HNRNPK TMPO RPL3 YWHAQ INTS7 CFL1 NCOR1 RPN1 CCAR2 VIRMA CPSF7 DYNC1H1 BBX ZHX2 FUS RPL29 PBRM1 HNRNPA3 CDC73 H1-2 CEBPZ ZNF592 FUBP1 SF3B2 HNRNPA0 PABPC1 U2SURP PSMD2 RRP12 RPL18A EP400 HSPA9 PRCC RANBP2 LMNB1 FASN COIL SS18L1 FYTTD1 RPL8 RPL23 ZNF207 SRRT PTBP1 RPRD2 PPP1R10 BUB3 GNAI2 H4C1 SIN3A OGT RBM27 AHNAK NUP153 GTF3C3 NPM1 RPL18 KHSRP TFG PPIA NOP2 DHX15 TEX10 EIF4A3 PDS5A RAB13 HNRNPF HNRNPUL1 LYAR NOC3L HNRNPDL MED12 RRP1B FTSJ3 TOP2B MCCC2 ATP5F1A TPR MTA1 PRPF19 ALDH3A2 DHX9 PABPC4 PATZ1 GTF3C4 MAP4 RPL17 WTAP VCP DBT GNL3 POP1 SENP3 PUF60 LMNA SMARCB1 DDX42 RPL22 JUP CBX8 ILF3 DPF2 CMAS SF3A1 FIP1L1 WDR18 LBR ELAVL1 SRSF6 NUDT21 SLC25A5 RBM12B RIF1 DMAP1 RPS2 NSD3 TOP1 TRIP12 NOP56 ARID2 SMC3 CLTC ACTL6A YWHAZ RIOX1 NUP205 XRN2 FUBP3 TPM3 RPRD1B PLRG1 CNOT12 RPL24 RPL27A BOD1L1 CPSF6 RBM25 GTPBP4 TAF4 THRAP3 RPL34 SMARCD2 ZC3H4 HNRNPR SNW1 FAU PPP1CC API5 SP1 PPP1CB CHERP EPRS1 SNRPD3 SNRPE RPS15A RAVER1

Column: jci-133-169200-s102.xlsx-Table_S5_-_IR_interactomes-Supplementary_Table_S5_Raw_values_for_-_IR_interactome
Caption: Supplemental tables 1-21
Genes (402): RPL11 MDN1 WDR18 ZHX2 TRA2B HNRNPF SF3A1 NUCLEOLIN TP53BP1 HNRNPD FUS MYBBP1A BOD1L1 RNF20 RNF2 TCP1 RPS6 SS18L1 PPP1CB MEPCE ADNP SMARCA2 PATZ1 NCOR1 C1orf35 TEX10 NUDT21 HSP90AB1 SMARCD3 ZNF326 RPS8 HNRNPAB MED17 DSP SFPQ CNOT12 RPS3 PPIA DDX56 DHX9 SNW1 RPL27A SF3B6 RAN SMARCC2 HSPB1 AKAP8 BAZ1A RPL21 LBR SUPT4H1 SENP3 ACIN1 CACYBP SNRNP200 RPL18A PAICS FBL AHNAK RIOX1 TPM3 RBBP6 ZC3H13 ZC3H14 CHERP SMARCA4 AR H1-5 ZFR SLC25A22 DDX24 POP1 MYH14 CCAR1 SMARCE1 MTA2 NOP56 GNL3 ZC3H4 HSPA8 CDC73 SNRPA TCOF1 BAZ2A SRRT SAFB RPS2 ATP5F1C CPSF1 MCM7 U2AF2 RPL23 RIF1 TMPO SON WAPL SMARCD2 CDKN2AIP PRPF40A FLNB RPL28 GTF2IRD2B SRSF9 ANXA7 SAFB2 MCCC1 HNRNPA3 H1-10 NAT10 SF1 TFG SIN3A GTF3C3 RPL18 HNRNPDL NOC3L HSPD1 NUP205 SF3B2 YWHAQ TLK2 RPS23 ISY1 PGAM5 EWSR1 LUC7L3 UBN2 HNRNPH1 CDC5L KMT2D GTF3C1 HCFC1 PC MED4 RUVBL2 PBRM1 MEF2D RBM10 EEF1D CHD4 NUP107 PHF10 API5 NFIX BCLAF1 RPS15A DBT SLC25A5 FYTTD1 MTA1 PPP1R10 RBMXL1 PHF2 SRSF6 RBM14 RPL19 RPL34 PABPN1 RPL29 MDC1 RALY CMAS RANBP2 RBM12B KMT2A DYNC1H1 THOC5 PRPF8 ZNF592 THOC1 CDK13 RCOR3 H4C1 PPIL4 HNRNPA2B1 MCCC2 ATP5F1A BUB3 HSP90AA1 ILF2 ZC3H11A GATAD2B DSG2 LYAR MKI67 XRCC5 BBX ZNF217 PUF60 CDK12 HNRNPU SRSF1 GTF3C2 SURF6 REPIN1 PRDX2 MATR3 SRSF10 TPR KHSRP KPNB1 PHC3 EPM2AIP1 SNRPE PSMD2 CFL1 RBM27 PAF1 PARP1 TAF15 VIRMA RPL6 HNRNPR RPL4 RBMX TCERG1 FIP1L1 SF3B3 RPL7A HNRNPM KHDRBS1 VCP NPM1 XRCC6 XRN2 RSL1D1 MAP4 RPL13A SNRPD2 LMNB1 TRRAP CBX8 ZNF207 SP1 DMAP1 EIF4A3 SF3A3 TRIM28 NUMA1 DPF2 EFTUD2 HNRNPK RRP1B WTAP VGF TLE3 AQR TOP1 RFX1 ELAVL1 FUBP3 TNRC18 THOC2 HNRNPA0 SNRPD3 YWHAZ RPRD2 PPP1CC ACTL6A DDX21 CPSF6 FASN OGT SMCHD1 RPS11 CPSF7 DDX5 THOC3 TUFM BRD8 RTCB PDS5A AHCTF1 ZKSCAN1 RAVER1 RPL14 COIL BCAS2 HNRNPH3 GTF3C4 GAPDH RPL10 PSME3 HLTF PABPC1 RPL13 HNRNPL ZBTB10 CCAR2 H1-2 ZNF24 YLPM1 RPL17 THRAP3 SMARCD1 FAU DDX54 TOX4 SMC1A HNRNPC PRDX1 SMARCC1 RPL22 RPS27L GNAI2 MYO1D PABPC4 PRCC LMNA RAB13 RPN1 RBBP7 RPL8 RUVBL1 WDR5 ZNF638 HNRNPUL1 NOM1 RBM15 ALDH3A2 SMARCB1 SMARCA5 CLTC TOP2B U2SURP INTS7 IK SNRPF MYO1C RPL24 DDX23 ARID2 RBM25 RNF40 PPP1CA RBM17 FOXK2 PRPF19 DDX1 ACTN4 FUBP1 TRIP12 CEBPZ DDX42 RBM39 ZNF687 SRRM2 NONO SMC3 TAF4 RTRAF EPRS1 MED12 NOP2 JUP FTSJ3 RPL7 SNRPD1 SNRNP70 RPRD1B TARDBP SUPT5H ILF3 RPL3 GPATCH4 PRMT1 NSD3 VDAC2 DAZAP1 PRPF6 SART1 PTBP1 NUP153 HSPA9 LIG3 PSPC1 CBX3 PRKDC DKC1 SF3B1 CAPZA1 RRP12 PLEC POLR2B AKAP17A GTPBP4 GTF3C5 RPS9 ADAR SPOUT1 NOP58 PLRG1 ERH SLTM NUP160 SRSF7 FXR1 DHX15 MBD2 SRSF3 HP1BP3 EP400

Column: jci-133-169200-s102.xlsx-Table_S5_-_IR_interactomes-Unnamed_6
Caption: Supplemental tables 1-21
Genes (431): RPL19 HSPA9 CBX8 RPL13 PUF60 CBX4 GAPDH DSG1 PGAM5 H1-10 ADNP RBBP6 SUPT5H CUX1 SNRPF PRDX1 MED12 C1orf35 RCOR3 MTA1 GPATCH4 MORF4L1 MYO1D EFTUD2 RANBP2 RNF20 DDX5 USP7 BAZ2A HP1BP3 PLRG1 H1-5 AKAP8 SNRNP70 ATP5F1C RBM12B RBM39 RTCB TRIP12 CNOT12 CTCF PABPN1 OGT TOP2B TLK2 RPL27 NOP53 RPL34 HNRNPK XRCC6 HNRNPAB EEF1D U2SURP MED4 ANXA7 RPL14 ERH RSL1D1 TNRC18 MYBBP1A JUP ACIN1 SNW1 KMT2D ZNF24 RPL10 TP53BP1 MED1 ALYREF CBX3 PRCC TPM3 TARDBP SMARCA5 RAVER1 VDAC2 SNRPA FLNB SRRT ELAVL1 VIRMA WDR5 CPSF7 TOX4 KHSRP IK MYH14 SFPQ SRSF6 ILF2 XAB2 PTBP1 HNRNPU LMNA ZNF207 SF3B1 ZC3H14 RUVBL1 SF3A3 HNRNPUL1 HSPA8 RIF1 FBL ZC3H4 FUS SMARCC2 WAPL LMNB2 XRCC5 MBD2 RTRAF PC HNRNPA3 SF3A1 ZNF217 RPS3 NOP2 MATR3 RPS15A RPL27A CEBPZ BOD1L1 GTPBP4 BBX PRPF40A UBN2 RRP1B CPSF6 NUP153 MYO1C SRRM2 EWSR1 SRSF7 EP400 PRPF8 RPL21 RPL7A SART1 TRIM28 XRCC1 SART3 AKAP17A SLTM DBT RPL22 EEF2 MCCC2 VGF RPL23 SLC25A22 SRSF9 NUCLEOLIN MSL1 KPNB1 PAICS RPA1 YLPM1 PAF1 ZFR RPL7 DDX1 GTF3C1 GZF1 CHD4 AQR CACYBP EPRS1 FUBP3 SRSF3 RPS11 TOP2A SF1 PPP1CB RIOX1 TOP1 CDKN2AIP RPL24 ZNF592 ATP5F1A SIN3A MKI67 TRIM27 DKC1 PHC3 TPR SMARCC1 SF3B2 YWHAZ TCP1 ATP5F1B FXR1 DYNC1H1 RNF40 RPL29 DDX21 WTAP CFL1 DDX23 RBMXL1 DSP SNRPD2 SRSF1 BRD8 SUPT4H1 ACTN4 ACTL6A HNRNPH1 NUDT21 DDB1 CPSF1 SLC25A5 GTF3C3 RBM10 POP1 FAU MCM7 ALDH3A2 REPIN1 PPP1R10 MED17 CMAS CDC73 U2AF2 RRP12 HNRNPA2B1 NOM1 CDK13 YBX1 AHCTF1 RNF2 FYTTD1 NPM1 RPS14 SRSF10 RBM14 CDC5L MAP4 THOC2 AR BUB3 ZHX2 TMPO SMARCA2 SMARCA4 SF3B6 RPS23 PBRM1 CLTC PSME3 GNL3 PRMT1 TAF4 NAMPT SS18L1 DPY30 TAF15 DHX15 SNRPD3 GTF3C2 SMARCD1 RPS6 TRRAP INTS7 RBM17 NOP56 RPRD2 GATAD2B PRKDC SNRNP200 THOC1 NSD3 FUBP1 RPN1 SURF6 RPL28 PSMD2 TLE3 SON ZBTB10 FTSJ3 RALY PRPF6 RPL18 NAT10 TUFM VCP PSPC1 YWHAQ RPL11 SMARCB1 ADAR CAPZA1 RFX1 PARP1 NFIX RPL4 RPS2 KMT2A KHDRBS1 PRDX2 RPL6 MLH1 AHNAK SENP3 BRD7 CCDC12 ILF3 H1-2 CCAR2 NUP205 PRPF19 POLR2B GNAI2 HNRNPH3 MEF2D PPIL4 DDX50 RPS9 RAN HNRNPDL HSP90AB1 LUC7L SMC1A TSLIG3B DHX9 H4C1 CHERP RAB13 HNRNPM GTF3C4 SP1 FIP1L1 MDN1 DPF2 RPL8 TRA2B RPS8 MCCC1 SNRPA1 MTA2 ZNF687 RPL17 SAFB2 NOC3L COIL NUP107 LUC7L3 HNRNPC TEX10 MTREX RBM25 LIG3 GTF3C5 CAND1 TFG MCM4 RBMX LYAR PPP1CC LBR HCFC1 RUVBL2 ZC3H13 ZFP91 PHF10 SF3B3 SNRPD1 SAFB HSPB1 DDX54 ZC3H11A THRAP3 PYGM WDR18 RPL13A ARID2 NKRF NONO PABPC4 RPRD1B NOP58 TCOF1 HNRNPA0 SMARCD2 API5 DSG2 DDX42 RPL18A GTF2IRD2B RPS16 PPP1CA ZNF638 NUMA1 LMNB1 XRN2 ESRP1 HNRNPF NCOR1 HNRNPR DDX24 PABPC1 DYNLL1 PDS5A FASN PLEC PHF2 CCAR1 RPS27L EIF4A3 THOC5 PATZ1 RBBP7 PPIA SNRPE EPM2AIP1 RBM27 DMAP1 ZNF326 HNRNPL BCAS2 MDC1 MEPCE ZKSCAN1 RPL3 HNRNPD SMCHD1 SMC3 BCLAF1 RBM15 SMARCE1 RPL10A

Column: jci-133-169200-s102.xlsx-Table_S5_-_IR_interactomes-Unnamed_12
Caption: Supplemental tables 1-21
Genes (43): XRCC1 RPS14 CCDC12 USP7 TRIM27 DPY30 SART3 NOP53 RPL27 RPS16 CTCF DDB1 MCM4 DYNLL1 PYGM YBX1 TSLIG3B ATP5F1B LMNB2 ALYREF CBX4 BRD7 MED1 LUC7L NAMPT SNRPA1 XAB2 RPA1 MLH1 MSL1 NKRF ZFP91 MTREX GZF1 DSG1 RPL10A CUX1 CAND1 TOP2A EEF2 ESRP1 MORF4L1 DDX50

Column: jci-133-169200-s102.xlsx-Table_S5_-_IR_interactomes-Unnamed_13
Caption: Supplemental tables 1-21
Genes (14): BAZ1A TCERG1 NUP160 THOC3 DDX56 DAZAP1 SMARCD3 HLTF FOXK2 HSP90AA1 HSPD1 ISY1 CDK12 SPOUT1

Column: jci-133-169200-s102.xlsx-Table_S5_-_IR_interactomes-Unnamed_14; jci-133-169200-s103.xlsx-1D-Gene_ID
Caption: Supplemental tables 1-21
Genes (389): ZNF207 DDX1 SART1 U2SURP TLE3 SP1 LMNA FYTTD1 MTA2 EP400 RPN1 RPRD1B CBX8 PABPC1 ACIN1 UBN2 RPS8 GTF3C2 KMT2A SNW1 CNOT12 DHX15 SNRPD1 RPL3 ZC3H14 KHDRBS1 RUVBL1 SRRM2 CLTC HNRNPF POLR2B NOP2 ACTL6A NPM1 MCCC1 FXR1 DDX42 RANBP2 ACTN4 PRDX2 AKAP17A CFL1 ANXA7 LYAR EEF1D DMAP1 RPL28 MEF2D ELAVL1 FUBP3 RPL14 DBT RBBP7 RBM10 RPL7A ZKSCAN1 CDKN2AIP MYO1C TAF15 WTAP PRKDC SNRNP70 RPL6 RPL19 SMARCE1 SUPT4H1 FUBP1 ILF3 YLPM1 EFTUD2 IK TOP2B ZFR ALDH3A2 RBMX RPS6 RPL10 SRSF9 FLNB KHSRP H1-5 THOC1 PTBP1 AHCTF1 RTRAF RBM39 RPL29 SLC25A5 PSMD2 BUB3 DDX24 ADAR POP1 SNRPD3 GTPBP4 REPIN1 CEBPZ HNRNPDL RPL7 RBM14 FUS HNRNPA3 COIL TPR SF3B3 SMC3 PABPC4 DDX54 PABPN1 MBD2 RBM25 NONO AR ZC3H13 GTF3C3 EIF4A3 NOC3L RFX1 SMARCD2 JUP WDR18 MDN1 NUP107 SMARCC1 SMC1A SRSF6 AHNAK LUC7L3 CBX3 CHD4 CACYBP RNF20 TNRC18 EWSR1 MCM7 RRP12 NOM1 SAFB RPL18 OGT THOC5 HP1BP3 CPSF1 GTF2IRD2B CPSF6 TRRAP RPL23 FAU CDC73 SS18L1 RPL13A XRN2 SNRPA SRRT SFPQ RBBP6 RAVER1 HNRNPC H4C1 DYNC1H1 GTF3C5 LIG3 SRSF3 MKI67 BBX H1-2 PRPF6 SF3B1 PSPC1 FTSJ3 EPM2AIP1 DSG2 SUPT5H PHF10 TAF4 DSP MYO1D NCOR1 ZBTB10 BCLAF1 YWHAQ SMARCD1 FASN RPS3 RALY NUP153 RTCB ATP5F1A CPSF7 HNRNPD GTF3C4 NOP58 PSME3 TUFM SF3A1 SF3B6 RPS23 RPL11 RPL27A RBM27 VGF HNRNPH1 SENP3 HNRNPU WAPL HSPA8 SNRPF C1orf35 SON SF1 HNRNPH3 SRSF1 PC PBRM1 SRSF7 ADNP CCAR2 PHF2 NUDT21 RNF40 NAT10 LMNB1 ARID2 GTF3C1 PRPF40A PUF60 VIRMA MATR3 ATP5F1C DDX23 PPP1CB HNRNPR RPS9 TLK2 ERH RPL24 DDX5 ZNF592 SNRNP200 SF3B2 RAB13 RNF2 RAN CCAR1 WDR5 BRD8 TOX4 RPRD2 PAICS TEX10 RPS27L PRPF19 PPIL4 PPP1CA PPP1CC THRAP3 RRP1B CDK13 ZNF326 RBMXL1 RPL21 BCAS2 SMARCC2 PLEC GPATCH4 DHX9 RUVBL2 HSP90AB1 RPS2 TP53BP1 GNL3 MED12 PLRG1 MYBBP1A SNRPE PATZ1 MTA1 HSPA9 HNRNPA0 PRCC XRCC6 CHERP VDAC2 HNRNPUL1 AQR ZNF24 HNRNPA2B1 MAP4 NOP56 HNRNPL NFIX FIP1L1 TFG INTS7 TRIM28 GAPDH U2AF2 PPIA PHC3 XRCC5 TCOF1 PGAM5 RPL8 SMARCA5 NUMA1 PRDX1 RPL13 HNRNPM API5 RPL17 BAZ2A PRMT1 KPNB1 NSD3 ZC3H11A TMPO DKC1 PPP1R10 RPS15A DPF2 MDC1 PRPF8 CMAS RBM17 RIOX1 NUCLEOLIN GATAD2B PARP1 RPL18A SMCHD1 HNRNPK MED4 RBM15 LBR SF3A3 RPL22 YWHAZ RIF1 SLTM GNAI2 RCOR3 TARDBP MYH14 RPS11 SURF6 SMARCA4 H1-10 ILF2 ZNF687 RSL1D1 ACACA BOD1L1 DDX21 ZNF217 HNRNPAB TOP1 ZHX2 SAFB2 SRSF10 AKAP8 SLC25A22 TCP1 SMARCA2 SMARCB1 TRA2B RBM12B PAF1 ZC3H4 CAPZA1 RPL34 SIN3A RPL4 HCFC1 CDC5L EPRS1 NUP205 VCP SNRPD2 MEPCE ZNF638 MED17 PDS5A KMT2D TPM3 FBL THOC2 MCCC2 HSPB1 TRIP12

Column: jci-133-169200-s102.xlsx-Table_S8_IR_protein_lists-Supplementary_Table_S8_IR-induced_increased_and_decreased_abundance_AR-V7_interacting_proteins
Caption: Supplemental tables 1-21
Genes (69): NSD3 RBMXL1 HNRNPA3 HSPB1 SRSF10 RBMX SRSF7 SAFB JUP PRPF8 DSG2 SNRNP200 HSPA9 RPL21 RBM17 NFIX RPS9 DDX21 RPL10 DPF2 PSMD2 CLTC SF3B2 PRDX1 GTF3C1 PC AHNAK SF3B3 RPL24 CFL1 TMPO MBD2 PATZ1 PPIA RPL28 DYNC1H1 NUCLEOLIN PABPN1 TAF15 ACACA EPM2AIP1 PRCC PABPC1 EP400 GTF3C3 RPL7 SNW1 RPL13 TNRC18 MDN1 XRCC5 BCAS2 CAPZA1 RPL17 SART1 RPL13A PAF1 WTAP H2BC13 THRAP3 MCCC2 PRPF40A NOP56 CPSF7 PLEC MEF2D TEX10 SF3A3 SMARCA5

Column: jci-133-169200-s102.xlsx-Table_S8_IR_protein_lists-Unnamed_2
Caption: Supplemental tables 1-21
Genes (56): SNRNP70 SLC25A5 PHC3 BRD8 GATAD2B ZNF592 WDR18 KHDRBS1 SMC1A TOP1 SRRT EIF4A3 EWSR1 RPS15A LBR SMC3 RNF40 SMARCB1 NUP205 SP1 AKAP8 PPP1CC TRIP12 GTPBP4 ZNF638 DMAP1 SRSF3 WAPL XRN2 DDX54 ZFR LYAR ZNF687 RBM14 NOC3L POP1 ZNF326 ARID2 NCOR1 RPS27L ZC3H14 GPATCH4 FBL RBM12B GTF3C4 BUB3 RPS3 RFX1 MTA1 HNRNPF RRP12 RPL19 SMARCC1 RUVBL2 MYO1D RAVER1

Column: jci-133-169200-s102.xlsx-Table_S11_NU5455_DEGs-Supplementary_Table_S11_NU5455_knockdown_DEG_list
Caption: Supplemental tables 1-21
Genes (979): ATOH8 PRDX4 SLC5A5 JUN NEURL1 KCNC4 S100A13 WDR75 SNX22 TMEM171 PRAME MEGF11 CA11 NEIL2 HFM1 LXN TGFBR3L TMEM98 S100A11 CDH6 IGFBP1 SLC16A10 ANOS1 INHBB CXCL13 UBE2L6 CFAP45 OCEL1 SH2D5 HNF4G PCDHB11 PRRT1B ABCC4 ESR1 CFD CENPV TRMT61A ANK2 TRIM66 SLC25A43 PAK1IP1 ABCC9 CARD14 SLIT2 SLC35F2 BID TFF1 LSM11 ANK1 DNASE1L2 NLE1 KCNJ3 RNASEH2B TMT1B DUSP18 ZNF219 LIX1L IQUB HGF PFAS TMEM121 RAB34 ZFYVE28 SLITRK5 IL20RA VASH2 HR BEND3 SMYD2 PPP1R14B DLX3 RCBTB2 DOC2A PRSS21 PLEKHB1 ZFP62 MFSD2A DDR2 HDAC6 GPRIN2 HDGF GSTA1 SELENOP DPEP3 PRTFDC1 DENND3 HCAR1 BTG1 PCOLCE PPP1R14A TFPI AEN SI LUZP2 LRFN4 EFR3B PDLIM1 LARGE2 ZPR1 PRIMA1 RAMP2 ALB GINS3 CRABP1 MAP7D2 SLC9B2 WDR31 NME4 MANEAL FASTKD1 MAFA PLA2G7 PFKM TMEM125 TMEM154 PDE4B NES CHRM1 PLLP FAM171A2 LDHB STOM TSGA10 NET1 PARP12 TJP3 CPLX2 PDE1A YARS2 FBLIM1 ADAMTSL2 KCNK1 LYSMD2 KCTD21 SH3GL2 TRIM21 FABP6 TBX1 POLR1G SAT1 PYGO1 EPOP ETV5 ADAMTS1 PTP4A3 ITGA5 EPPK1 RBM47 ITGB8 CTHRC1 PLEKHO1 VPS8 PARP14 WNT7B ABLIM1 ICAM1 SRRM4 CDH17 RAB27A EDN2 FMNL3 VEGFB EGR1 AK9 KLHDC8A PLA2G4F EGR3 SNX32 FGF22 GTF2IRD2B ADORA2B NEK5 PCDHB6 TRPC1 CHST3 ZNF493 HSPB8 EBF1 IGFBP5 FKBP10 DNAJC22 HTR7 ITGA11 HBA1 ADRB2 MX1 ZNF300 TSPO AFDN NFE2L3 AGMAT CCDC83 TPPP RADIL HMGCS2 CT45A10 SPINK5 CAMKV TMEM59L NR2C2AP TFCP2 HNMT SYT12 LHPP GSDMB RWDD4 ASIC1 CLXN FNDC4 NT5DC2 TBCE REC8 NHP2 TOX3 CYP2S1 CFAP410 MYBPC1 ZNF462 ST8SIA6 H3C10 DNPH1 RASSF5 P2RX5 FCHO1 TRHDE SLC6A11 ACAA2 TNXB MPV17L SORT1 SPTBN2 ULBP3 ARID5A PCLO P3H1 SLC8A2 BCL6B ZMYND15 HPDL NXN NKX1-2 ARSJ SLC6A9 SYDE1 H2AC6 TRDN ERV3-1 RCN1 PLIN4 HAP1 PKN1 OPRD1 JCAD ELMO2 IMPDH1 GIPC3 C3orf80 ICAM3 IKBKE SLC60A1 NPM3 MORN3 PEX11G PGR ACOT11 CXXC4 TSLP TEAD2 FAM89A TAF4B ZC3H6 TLE2 DLL3 ZNF599 NAMPT SPR MCM5 PPIF FAS TSPAN1 LAMC3 NRROS GTF3C6 CMTM7 IGSF9 SNRPE DDN S100P SLC7A8 IGFBP3 PRSS16 SPRY1 MITF UBE2E1 GATB GSDME WT1 KAZALD1 LGI2 ADORA1 ACSS1 KCNQ2 MKNK1 PSMB9 PSTK ADRA2A VIL1 SLITRK6 GPRC5A TNFRSF18 TP73 ANKRD34A PHF7 PLEKHA2 MYC KCNJ8 ACP3 PLEK2 MTFP1 PON2 CACNA1B WDR74 MYD88 TIMCC EBF2 SNAI3 TRAF5 RHBDL2 FNDC5 NOP16 EDA2R ZNF10 OAZ3 LHX6 WIF1 LONRF2 IGFBP2 CTAG2 MOCOS CCDC88C SMAD6 SLC10A4 KCP STRADA FRMD4A FA2H LY6E ADGRF5 FABP5 FBXO43 IL36RN PCED1B GADD45A RYR2 RET MACROD1 DEFB132 PRSS12 IL12A GFPT2 PLXNA3 HOMER3 MRPL12 CHRNA2 TDRD5 LYST GSAP ACSM3 COL3A1 ZNF296 ANKRD18B KCNK5 FJX1 HOXB4 MMP11 TMPRSS4 ADAMTS9 MYO1A TENM2 ADAM11 SLX4 SEPTIN10 TMEM132B TFAP2C FAM228B EPHX4 CDCA7 TRPM2 E2F2 TM7SF2 MSN SLC30A4 DNAH6 ZBED6 CYFIP2 DOCK10 CEP290 SMPDL3B CTTNBP2 CTSC CYP1B1 FSAF1 PHF11 PCDHB7 EME2 MID1 ARRDC1 KCNH5 KLC3 STC2 CCDC28B MRFAP1L2 AMIGO2 TNS4 DEPTOR WNT8B CFAP43 SLC16A3 TMEM123 BHLHA15 KLF2 GPATCH4 NECAB2 POLR1H KIAA0513 LRCH4 CRB1 MPZL2 COL2A1 NLRP1 MTARC1 WNT10B IRAK1 TSPAN11 GPR85 APOLD1 NPR1 MAPK4 AGAP2 FAM184B SLC16A1 PRAG1 SPATA17 DENND1C H2BC21 REG4 ZNF710 TIMM21 DDIT4L PREX2 FRMD5 ALKBH2 ALG3 CNN2 RAB3IL1 AK5 PRR16 ENTPD8 SLC18B1 PHF19 MUC4 SP110 CDH15 TCEAL9 FAM81A METAP1D COL9A3 GNG4 NRXN1 RBM24 ERBB2 TFAP4 POU3F2 PPFIA2 GSTZ1 MLKL RIPOR1 UBE2D4 HEXD PRICKLE2 CLIP3 KIAA1958 VWA2 DNAI7 HOXC10 IFIT5 DUSP9 PLCB2 BEX1 BTN3A2 CCDC82 HSPBAP1 NTN5 CCDC51 PKP1 ACY3 DHRS2 FOS SMARCA1 PRRT4 MRPL15 TNFRSF12A CCDC86 A1CF TRMT5 TRIP10 FRMD4B ACOXL KCNQ4 NR1D1 ABCC6 ATP1A3 ELOVL2 RFLNB TSACC ABCC2 ATP2A3 RUSC2 IQCN TNC SIRPA EFHD2 EGLN3 PTGER3 STK17A SLC29A1 WNT3A TMEM45A KAT2A NPTX2 LPCAT4 RGS10 RCOR2 WNT3 EPS8L3 PNPLA3 FLII SOX18 ZNF365 BANK1 MOB3B TBX2 RHOH FBLN1 FAM149B1 GPR162 PON1 TMEM38A CISH SLC12A6 PJA1 PYGL BNIP3L EXOSC5 ANKRD30B TCF4 FAM131C TMEM45B SCARA3 MAFB ADAT2 SPOCK1 BMPR1B CFAP70 CYP46A1 PGPEP1 CERS4 VSTM2L NMUR1 ATP2C2 DNASE1 LRFN1 MT1G NGFR MUCL1 HBA2 RYR1 H2AC11 RUNX2 HOXC8 GAL PTCHD1 MC1R SNAI2 ADGRV1 MPHOSPH9 RNF43 PGGHG MET MCM2 PCDH7 SNX33 SMKR1 RNFT2 TLN2 KLHDC1 HNF1A CAMKK1 TBXAS1 GSTO1 PLIN2 TEX15 DTX3 FAM178B TEAD4 GNB4 LAMB1 IRF7 SH2D2A CAPN2 ZNF391 EFEMP1 DCLK2 SLC1A3 BCHE RHOQ SLCO2B1 FLT4 KDM5C LDLRAD3 KLHL3 KCNQ5 CLTRN LYAR TRABD2B THBS1 SYT4 CCDC106 NABP2 BMP8B POLR3G HOXC6 SEMA3G GSTM4 FAR2 KIAA0040 A2M MR1 DMAC2L GRIN3A ZNF618 ALDH1B1 UGT2B10 TVP23C MAB21L3 MCRIP1 FGD3 RASGRP2 ELK3 NDRG2 SGK3 SLC6A15 PLPP1 DNAH1 AZGP1 SLC16A7 TTPA NCALD RAB4B ABCC10 WAS DPH2 GGN ETV4 DBNDD1 CC2D2A DCLRE1B TSPAN8 RAB3IP RPRM CA12 SSTR1 DUOX1 HECTD4 PRAF2 PPP1R1B SLC44A3 FERMT1 SLC19A1 PHLDA3 SERPINB8 CDK18 GALC MRPS12 SLC5A6 MEX3A BRSK1 LRRK1 SFXN4 STEAP3 UTP14A GAS2 GPRC5C ENDOV MYL9 RGS2 NPAS1 IL4R FSTL1 TMEM52 METTL18 EPN3 ERMAP TWIST1 COA6 SYTL5 NBEAL1 EXTL2 SLC38A4 GRIP2 SNCG ATG9B RGS14 CDC42EP1 APBA1 GRIK4 CGREF1 SEC31B EVA1B NBEA NPL EDARADD HDAC9 LSMEM2 CIROZ PFKP FBXO2 TAP2 PRMT2 ANKRD13B ALDH3B2 TATDN3 EFNA2 LRRC24 QDPR SPTAN1 PCED1A EBPL PROSER2 HLX DCXR OSBPL3 MAT1A ARL9 SORL1 RPRML ANXA9 KYAT1 FYRD1 ACVRL1 SLFN5 LRRC8A TMEM144 S1PR2 COLGALT2 MTHFD1L MAPKAPK3 CD6 SIX2 HTT CNNM1 MDFI LASP1NB MYLK TPD52L1 ZNF66 KCNJ9 AGTR1 NIPAL2 KCNMA1 LCP1 MSANTD1 TFR2 PSTPIP2 GASK1B TAMALIN ENO1 MUC13 THAP8 SLC35G1 GAREM2 KCNK12 TNS3 MRPL23 TRIB1 LIF PDK4 QSOX1 TM4SF5 DCTD GLB1L2 GHRHR PAICS SCARA5 CLIC3 CPNE7 RNF125 SAMD14 TLCD5 ALPK3 MATR3 TYRO3 B3GLCT IFRD2 COA7 LDAF1 ZNF445 DIPK1B DOP1A CIDEB PPP3R2 ZFP36 RALGPS1 KCNT1 HOPX BDH2 SH3TC1 BZW2 FAM216A LOC124904411 GDNF CUEDC1 H4C9 ARHGAP10 AADAT APOL2 ATCAY GVQW3 TTYH2 HDDC2 CHST13 RRP9 GPR68 CTSK PLPP4 NOSTRIN GEM IGDCC4 MATK ZNF483 SLC39A8 PDIA2 SALL4 CAVIN1 ZIC5 GPNMB SPTBN1 TAGLN2 SLC44A4 OCIAD2 VGF IL27RA EVX1 CEMIP2 GARIN5A STXBP6 RAB31 SOX4 STARD10 SLC35F3 CDKL1 LAD1 EEF1AKMT3 ZNF425 POPDC3 GLDN TLE5 AOX1 CAB39L ST6GAL1 JDP2 KLHL13 SHF METTL21A DRAM1 C10orf143 TMEM91 F12 ADCY7 AMN SNPH CRPPA DGAT2 ZNF532 APOA5 FAXDC2 ADISSP MGLL EMP2 GPAT2 CDIN1 MGAT3 PHETA2 APBA2 ABCA12 EEF1AKMT4 DTX3L INMT HOXC12 SACK1G IGF1 PCP4L1 DHRS3 GPM6A COL4A2 KCNN1 VPS9D1 KLHL35 RGS16 TNFAIP3 GREB1 APEX2 PTBP2 MGST2 UNC5C GSN TRAF3IP2 BRIX1 KBTBD3 SULF1 INPP4B FDXR TET1 MYRF TERT ZNF385B SH3BP1 RRS1 HEXIM1 KCTD15 TRMT1 YPEL1 FAM161B AMPH PCYOX1 MAPK13 TMSB4X CSF1 DNAAF3 RHOBTB3 AK8 UGT2B15 MIDN TNFSF15 MICA ENTR1 SMAGP CEMIP WDR12 NOS3 MTHFR NME1 HOXC9 MIEF2 ARHGDIG HPCAL4 ZNF540 DPF3 NR4A1 KCTD14 MUC5AC TGIF2 MMP14 CMBL BMP1 CACNB1 MUC3A TWNK YDJC LRRC37A3 TCN2 PHYHD1 CPLX1 SLC7A2 MACROH2A2 SAGE1 NNMT TMEFF2 DECR1

Column: jci-133-169200-s102.xlsx-Table_S11_NU5455_DEGs-Unnamed_4
Caption: Supplemental tables 1-21
Genes (972): ALB TAP2 GGN GSTM4 CSF1 ADAMTS9 EPPK1 MGAT3 MX1 LPCAT4 DEPTOR LUZP2 AK5 ABCC10 MID1 VPS8 GPR85 NME4 VEGFB PTBP2 SH2D5 PON2 RHOQ SFXN4 AZGP1 EPN3 MYLK LONRF2 CPLX2 GRIN3A TCN2 TTYH2 ELK3 JDP2 JUN DNAJC22 GNB4 ST6GAL1 E2F2 ZIC5 QSOX1 CRABP1 ZC3H6 ZBED6 LAMB1 TLE5 TAGLN2 ABCC4 DUSP18 SH3TC1 GSTO1 ZNF618 ANKRD34A GREB1 HLX GSTZ1 MSN SPATA17 P2RX5 PLEK2 SACK1G SI ACSM3 AGTR1 OPRD1 WDR75 MACROD1 ALG3 CDH6 TNS4 TRABD2B ANKRD18B MGLL RAB31 TMEM154 RASSF5 CPNE7 CLIP3 GPATCH4 EEF1AKMT3 AMN MAFB TPPP KLHDC1 CCDC88C EGR3 LHPP FMNL3 CAVIN1 GPNMB EGR1 PLLP METTL18 ADAMTS1 SMAGP NET1 TRDN RAB3IL1 ATCAY EPHX4 FBXO2 SLC16A3 DEFB132 ZNF391 UBE2L6 TNC CDIN1 MITF ZNF540 KAZALD1 PHLDA3 SMARCA1 NGFR B3GLCT ERV3-1 PRMT2 TGFBR3L TPD52L1 TMEFF2 FERMT1 INMT NPTX2 MRPL15 ANXA9 UTP14A SCARA3 WNT3 ARL9 PYGL TMEM123 SEMA3G SPINK5 APOA5 KLF2 ALDH3B2 IGFBP5 SLC7A8 PSMB9 ASIC1 CHRM1 NR1D1 DDR2 PCOLCE CACNB1 HOXC6 PJA1 ARHGAP10 FGF22 FSAF1 CEMIP2 PPIF MANEAL TBX2 PYGO1 COA7 HEXD RET TBXAS1 MKNK1 BMP8B ATOH8 DOC2A PTP4A3 LHX6 VASH2 RCN1 MT1G TWIST1 TOX3 CNN2 RUSC2 SMYD2 ENTR1 KCNT1 LAD1 RALGPS1 NLRP1 HOXC9 H4C9 CA11 SLC38A4 FAM81A PCDH7 TNFRSF12A ANKRD13B LSM11 FASTKD1 ACSS1 STEAP3 TMEM45A TRMT61A PDE1A FAM228B CDKL1 KIAA0040 PTCHD1 LDLRAD3 AMPH TFPI PRRT4 ARSJ TNXB DDIT4L EMP2 CC2D2A LRRC8A KIAA1958 MAPKAPK3 WDR12 TSPAN11 TEAD4 TYRO3 MOB3B EGLN3 GPR68 DENND3 ARRDC1 KBTBD3 FABP5 ERBB2 MYRF HDAC9 RGS14 PKP1 DPF3 LXN CFAP43 GALC CEMIP RAB3IP EBF1 KCTD21 FBLIM1 LDHB ICAM3 EPOP TMEM171 NPL TMEM45B HNF4G PRIMA1 RBM47 GAREM2 S100A13 MIDN KDM5C HBA2 SPOCK1 UGT2B15 MAPK4 GAL WDR31 BCHE EVX1 FAM178B HPCAL4 SLC19A1 TMSB4X SLIT2 METTL21A DOP1A BCL6B RHBDL2 NABP2 SYDE1 HTT SMKR1 ACOT11 SLC25A43 ITGA5 PPP1R14B GLB1L2 KCNN1 NEIL2 RYR1 FGD3 KIAA0513 MYD88 BTG1 TFAP4 ZNF425 MIEF2 DLX3 GASK1B MUCL1 MAP7D2 MAT1A POLR1G SGK3 PHYHD1 FAM89A PCDHB7 SLC5A5 BHLHA15 TEX15 KCNMA1 CAPN2 ATP2C2 KCNH5 PEX11G GHRHR UBE2D4 DNAH1 EDARADD THAP8 EFR3B FYRD1 FDXR POPDC3 SPRY1 MUC3A ZNF445 SLC5A6 EFEMP1 ZNF219 TMEM91 APOLD1 WNT3A NBEA STARD10 COL2A1 CLIC3 HR TET1 PRTFDC1 BNIP3L GINS3 CYP2S1 KLHDC8A PRDX4 KCTD15 CARD14 PRR16 FRMD4A TFR2 LRRC24 COL4A2 GEM ACVRL1 NEK5 POLR3G SLC39A8 GFPT2 NXN KCNK5 CHST3 BZW2 TP73 PAICS KCNQ5 ZFYVE28 EPS8L3 ADAT2 DNPH1 MYC TSGA10 SHF S100P ZNF365 ADAMTSL2 CDH15 FNDC5 IQCN KCNJ3 SPTAN1 H2AC6 MYO1A CCDC82 WIF1 ELMO2 FSTL1 BEND3 TVP23C CRPPA FAR2 ATP1A3 PNPLA3 TMPRSS4 NRROS ACP3 SLC1A3 TRIB1 PLEKHB1 STXBP6 MCM5 METAP1D HSPB8 KCNJ9 JCAD RCOR2 ADORA1 ACOXL AFDN TERT TSLP NLE1 MCM2 COA6 AK9 ANOS1 TSPO SLC8A2 GPRIN2 HECTD4 PDLIM1 CFAP410 ACAA2 KCP POU3F2 TRAF5 SNAI2 C3orf80 ADGRF5 A2M SNPH KCNQ2 DGAT2 RUNX2 SLC12A6 TIMM21 PREX2 TGIF2 TBX1 FAM161B STOM SOX18 MRPL12 LARGE2 PCDHB11 BMP1 MPV17L GATB APBA1 VGF IGDCC4 RNASEH2B MPZL2 DNAH6 SLC60A1 RHOBTB3 NMUR1 FRMD5 GNG4 NT5DC2 RYR2 SLFN5 GRIP2 GTF2IRD2B GSAP ABLIM1 SLC7A2 HOXB4 H3C10 PLXNA3 HMGCS2 PRAG1 BANK1 ALKBH2 PARP14 PHF7 NOSTRIN SMAD6 TIMCC KLHL35 DHRS3 PPFIA2 FAM149B1 LASP1NB FAM216A DOCK10 MAFA LRRK1 TMEM144 GARIN5A ZNF599 LYST CACNA1B NHP2 PFKM ZNF710 IQUB PCED1B PHF19 SRRM4 SLITRK5 ZNF385B IL27RA CFAP45 WT1 WAS SORT1 ARID5A ALPK3 STRADA HAP1 MEGF11 SALL4 MTFP1 NIPAL2 LRRC37A3 CERS4 DUOX1 TTPA IGFBP2 NES MEX3A APOL2 AEN HDAC6 CD6 CENPV ABCA12 NME1 NOP16 MAB21L3 TMEM121 GIPC3 IGFBP1 PLA2G7 KLHL13 SNX22 PLIN4 ETV4 MMP11 HDDC2 PGPEP1 NPR1 SLC35F3 FJX1 SELENOP TSPAN1 A1CF IL20RA TWNK ANKRD30B MRPL23 DTX3 TRIM66 PPP1R14A RGS16 KCNQ4 BDH2 CCDC86 EBF2 KCNC4 TMEM132B SLC6A15 SNAI3 FNDC4 FABP6 CGREF1 TRMT1 SLCO2B1 BRSK1 SAT1 HOMER3 PFKP H2BC21 RNFT2 KAT2A LRFN4 CRB1 AOX1 UBE2E1 NBL1 NR2C2AP TLCD5 CCDC51 LDAF1 DPEP3 SLC44A3 PLIN2 TJP3 TM7SF2 PGR SLC6A9 RPRM SH2D2A SH3GL2 PON1 SLC35G1 SLC44A4 FLT4 ITGB8 LRCH4 NEURL1 NBEAL1 RAB27A CT45A10 MSANTD1 EXTL2 SLC35F2 VSTM2L IKBKE ATP2A3 TAMALIN GTF3C6 TFCP2 HOXC10 PRAME FAM184B FKBP10 MPHOSPH9 CTTNBP2 LCP1 TRIM21 SAGE1 CFD COL3A1 DDN TMEM38A MET BRIX1 ADRB2 SEC31B ENDOV MAPK13 PCP4L1 TCEAL9 BID TNFRSF18 FCHO1 FAM171A2 AADAT KLC3 HOXC12 CDC42EP1 NCALD DCXR HEXIM1 CUEDC1 TSACC SCARA5 AGMAT ZNF10 FRMD4B PSTPIP2 IGSF9 PCLO AGAP2 PRSS21 DPH2 LYSMD2 ATG9B DNAI7 MR1 TMT1B KCNK1 MACROH2A2 MOCOS CTAG2 GSDME TLN2 GLDN PHF11 TMEM125 GSTA1 DNASE1L2 CTSC PROSER2 GRIK4 SLC18B1 IFIT5 PRAF2 PLPP4 CXCL13 RBM24 GPAT2 SIRPA PAK1IP1 PLA2G4F TLE2 IRF7 FBLN1 PLEKHO1 ADORA2B REC8 MDFI CYP46A1 SLC30A4 ZNF66 F12 HFM1 P3H1 GSN TENM2 MORN3 FAXDC2 OCEL1 NNMT ZFP36 SNRPE MICA PLCB2 ACY3 IL36RN MTHFD1L EDA2R RAB4B NRXN1 ZNF493 HSPBAP1 SYTL5 EDN2 NKX1-2 CAB39L GPM6A KYAT1 NECAB2 ESR1 UGT2B10 LIF BMPR1B GPRC5C WDR74 DLL3 SMPDL3B SH3BP1 DUSP9 EFHD2 GAS2 TFAP2C NTN5 SNX33 CCDC106 RCBTB2 EXOSC5 DTX3L VPS9D1 IRAK1 RADIL PTGER3 SSTR1 POLR1H THBS1 TRPM2 CIDEB HNF1A DHRS2 SPTBN1 BEX1 HNMT LAMC3 RASGRP2 RAB34 NPAS1 PFAS SOX4 CYP1B1 DNAAF3 RWDD4 SPTBN2 PPP3R2 SPR SLX4 KLHL3 MUC4 CMBL EFNA2 YARS2 IL12A KCNJ8 VWA2 SNCG OCIAD2 DCLRE1B FOS HPDL CAMKK1 LSMEM2 ADISSP APEX2 RGS2 COLGALT2 NPM3 ICAM1 TRIP10 SLITRK6 DCLK2 DENND1C CDH17 OSBPL3 DMAC2L CIROZ PRSS16 CCDC28B MATK DNASE1 TMEM98 ADRA2A STK17A BTN3A2 HOXC8 SNX32 MYL9 LY6E WNT10B RPRML TDRD5 CLXN PSTK RFLNB CDCA7 ZNF462 SLC16A7 MMP14 PGGHG FAS UNC5C ENO1 SIX2 DRAM1 QDPR LYAR PCDHB6 RRP9 ABCC6 CXXC4 ERMAP LGI2 LRFN1 ARHGDIG WNT8B IL4R CA12 ZNF296 AK8 STC2 SLC16A1 S1PR2 IGF1 RRS1 PARP12 CNNM1 ZNF532 NAMPT PCYOX1 GDNF CYFIP2 SLC9B2 NFE2L3 MRPS12 MC1R AMIGO2 ALDH1B1 CLTRN SAMD14 CTSK INHBB SLC6A11 TNS3 TMEM59L MTHFR ZPR1 ADAM11 SULF1 PDK4 CFAP70 COL9A3 PRSS12 HCAR1 SLC10A4 HBA1 ENTPD8 ADGRV1 TNFAIP3 VIL1 DECR1 TCF4 TATDN3 TRHDE ABCC9 FA2H GADD45A WNT7B ELOVL2 ANK2 CHST13 RHOH MUC13 MLKL RIPOR1 YDJC KCNK12 CAMKV ANK1 DBNDD1 TNFSF15 PHETA2 ZNF300 ZMYND15 HDGF DIPK1B TAF4B TSPAN8 PRICKLE2 SLC16A10 ST8SIA6 IGFBP3 H2AC11 CTHRC1 NR4A1 S100A11 GSDMB FLII FAM131C IMPDH1 CMTM7 PDE4B TEAD2 SLC29A1 GPRC5A MCRIP1 TRPC1 PLEKHA2 DCTD EME2 SP110 GPR162 TRMT5 TM4SF5 CCDC83 ITGA11 RGS10 TFF1 MUC5AC NOS3 IFRD2 PKN1 PCED1A PDIA2 APBA2 INPP4B HGF CHRNA2 PLPP1 ABCC2 MYBPC1 ZFP62 EBPL HOPX ZNF483 REG4 SYT12 ADCY7 MGST2 KCTD14 SORL1 OAZ3 SERPINB8 NDRG2 PPP1R1B HTR7 RNF43 RNF125 ULBP3 YPEL1 C10orf143 CPLX1 TMEM52 SYT4 ETV5 EVA1B TRAF3IP2 RAMP2 FBXO43 LIX1L MFSD2A CISH CEP290 CDK18 MATR3
